Gene lists read by software from the paper's tables and supplementary files (Rummagene). Names were converted to human gene symbols, whatever the organism studied; row order is not kept.

Genes (5): SIX5, COL4A5, GATA3, EYA1, MYH9
Column: sfn019.nxml--Gene_implicated
Caption: with renal dysfunction are not infrequently mislabelled as the Alport syndrome, without further investigation [**1**]  Inherited deafness and renal disease [16]COL4A5MYH9EYA1SIX 1SIX5GATA3CaSR

Paper: PMC4421173
